Gene lists read by software from the paper's tables and supplementary files (Rummagene). Names were converted to human gene symbols, whatever the organism studied; row order is not kept.

Genes (2056): A1BG AAK1 ABCA1 ABCC1 ABCC4 ABCG1 ABHD12 ABHD17A ABHD5 ABHD8 ABI1 ABL2 ACACB ACAP2 ACER3 ACKR3 ACO1 ACOX1 ACSL1 ACSL4 ACSM3 ACTG1 ACTN4 ACTR3 ACYP2 ADAM17 ADAM28 ADAM8 ADAM9 ADAMTS2 ADAMTSL4 ADAP2 ADGRE2 ADGRE3 ADGRE5 ADI1 ADIPOR1 ADIPOR2 ADM ADORA3 ADTRP AFDN AFF4 AGFG1 AGO2 AGO3 AGPAT4 AGTRAP AHI1 AHR AIP AKAP13 AKIRIN2 AKR1B1 AKT3 ALAS1 ALCAM ALDH1A2 ALKBH7 ALOX5 ALOX5AP ALPK1 ALPK3 AMBRA1 AMIGO2 AMOTL1 AMPD3 ANAPC11 ANAPC16 ANAPC5 ANK2 ANK3 ANKDD1A ANKH ANKRD11 ANKRD28 ANKS1A ANKUB1 ANO10 ANO5 ANOS1 ANP32A ANP32B ANPEP ANXA1 ANXA11 AP2M1 AP2S1 AP3S1 APAF1 APBB1IP APBB2 APEX1 APH1A APOC1 APOE APOL6 ARAP2 ARB2A AREG ARF6 ARFGAP3 ARG2 ARHGAP10 ARHGAP17 ARHGAP18 ARHGAP21 ARHGAP22 ARHGAP26 ARHGAP31 ARHGAP32 ARHGAP45 ARHGAP6 ARHGDIA ARHGDIB ARHGEF2 ARHGEF28 ARHGEF3 ARHGEF7 ARID4B ARIH1 ARL5A ARL6IP4 ARL6IP5 ARL8B ARLN ARMC8 ARMH3 ARPC1B ARPC3 ARPC4 ARPC5 ARRB2 ARRDC4 ARSB ARSG ASAH1 ASAP1 ASH1L ASPH ASXL1 ASXL2 ATF6 ATF7IP2 ATG7 ATP10A ATP11B ATP13A3 ATP1A1 ATP1B1 ATP1B3 ATP2A2 ATP2B1 ATP5F1A ATP5F1B ATP5F1C ATP5F1D ATP5F1E ATP5IF1 ATP5MC2 ATP5MC3 ATP5ME ATP5MF ATP5MG ATP5MJ ATP5MK ATP5PB ATP5PD ATP5PF ATP5PO ATP6AP1 ATP6AP2 ATP6V0A1 ATP6V0B ATP6V0C ATP6V0E1 ATP6V1D ATP6V1E1 ATP6V1F ATP6V1G1 ATP9B ATRAID ATXN1 AURKAIP1 AZI2 AZIN1 B3GNT5 B4GALT1 B4GALT5 BACH1 BAG1 BAG3 BASP1 BAX BAZ1A BBLN BCAR3 BCAS2 BCAT1 BCL2A1 BCL3 BCL6 BEX4 BHLHE41 BID BIN2 BLNK BLOC1S1 BLVRB BMPR2 BNC2 BNIP3L BRD2 BRI3 BRK1 BRWD1 BST2 BTAF1 BTBD19 BTBD9 BTD BTF3 BTF3L4 BTG1 BTG2 C12orf57 C18orf32 C19orf53 C1QBP C1QC C1orf162 C2 C2CD5 C3AR1 C5AR2 CALM1 CALM3 CALR CALU CAMK1 CAMK1D CAMK2D CAMLG CAMSAP1 CAMTA1 CANX CAP1 CAPG CARD11 CARD19 CARMIL1 CASK CASS4 CBFB CBL CBLB CBR1 CBX3 CCDC112 CCDC144A CCDC18 CCDC200 CCDC59 CCDC88A CCDC97 CCL13 CCL18 CCL2 CCL20 CCL3 CCL4 CCL4L2 CCL8 CCND3 CCNI CCNL1 CCNYL1 CCSER1 CCT5 CCT6A CD109 CD163 CD164 CD209 CD274 CD276 CD302 CD33 CD37 CD44 CD52 CD55 CD58 CD63 CD68 CD74 CD80 CD81 CD83 CD84 CD86 CDC14A CDC42BPB CDC42EP4 CDC50A CDCP1 CDK14 CDK17 CDK6 CDKAL1 CDKN1C CEBPB CEBPD CELF1 CEMIP2 CENPP CEP44 CERS2 CERS6 CES1 CFD CFL1 CFLAR CGAS CH25H CHCHD1 CHCHD10 CHCHD2 CHD4 CHD7 CHIC2 CHML CHMP1B CHMP3 CHMP4A CHORDC1 CHPT1 CHRM3 CHST11 CHURC1 CIAO2B CIRBP CIRSR CKLF CLCN3 CLDN1 CLEC11A CLEC12A CLEC2B CLEC2D CLEC5A CLEC7A CLIC1 CLIC4 CLIP4 CLN8 CNBP CNPY2 CNPY3 CNST CNTLN COG5 COLEC12 COMMD1 COMMD10 COMMD6 COMMD9 COPE COPS9 CORO1A CORO1C COTL1 COX14 COX16 COX4I1 COX5A COX5B COX6A1 COX6B1 COX6C COX7A2 COX7A2L COX7B COX7C COX8A COXFA4 CPE CPEB4 CPT1A CPVL CR1 CREB5 CREG1 CRIM1 CRK CRTAP CSF1R CSF2RA CSGALNACT1 CSNK1A1 CSNK1D CSNK2B CSPP1 CSTA CSTB CTDNEP1 CTNNA1 CTNNB1 CTSA CTSD CTSH CTSL CTSS CTSZ CUL1 CUTA CXCL3 CXCL5 CXCR4 CXXC5 CYB5D1 CYB5R4 CYBA CYBRD1 CYCS CYFIP1 CYP1B1 CYP27A1 CYRIA DAD1 DAZAP2 DBI DCXR DDIT4 DDOST DDRGK1 DDT DDX18 DDX21 DDX3X DDX3Y DENND4A DENND4C DENND5A DEPTOR DERA DGKH DHRS7 DHX34 DIAPH2 DIP2B DIPK2A DIXDC1 DLC1 DMXL2 DNAJA1 DNAJA4 DNAJB1 DNAJB6 DNAJC14 DNAJC15 DNAJC25 DNASE2 DNM1L DOCK1 DOCK10 DOCK11 DOCK4 DOCK8 DOT1L DPP7 DPYSL2 DRAM1 DSE DST DTNB DUSP16 DUSP5 DUSP6 DYNLRB1 DYNLT1 EAF2 EAPP ECPAS EDEM1 EDEM2 EDF1 EEF1A1 EEF1B2 EEF1D EEF1G EEF2 EEIG2 EEPD1 EFCAB14 EGR1 EHD1 EHD4 EID1 EIF1 EIF1AX EIF2A EIF2AK2 EIF2AK3 EIF2S2 EIF2S3 EIF3D EIF3E EIF3F EIF3G EIF3H EIF3I EIF3K EIF3M EIF4A1 EIF4A3 EIF4B EIF4EBP1 EIF4G3 EIF5 ELF1 ELF2 ELL2 ELOB ELOVL5 EMC3 EMC4 EML4 EMP1 EMP3 ENO1 ENPP2 ENY2 EPAS1 EPB41L1 EPB41L4A EPC1 EPHB2 EPS8 EREG ERGIC3 ERH ERP29 ERRFI1 ESD ETFB ETNK1 ETS2 ETV5 EVA1B EVI2A EVI2B EVI5 EVL EXOC4 EXOC6B EYA2 EZH2 EZR F13A1 FABP4 FABP5 FAH FAM107B FAM117B FAM135A FAM174C FAM89A FAR2 FARP1 FARP2 FARS2 FAU FBP1 FBXL17 FBXL2 FBXO11 FBXO33 FBXO34 FBXO7 FBXW7 FCER1G FCGR1A FCGR2B FCHSD2 FDX1 FEM1C FER FGD2 FGD4 FGD5 FHL1 FIG4 FIS1 FKBP1A FKBP5 FLI1 FLOT1 FLT1 FLT3 FLVCR2 FMN1 FMNL2 FN1 FNDC3A FNDC3B FNIP2 FOS FOSB FOSL1 FOSL2 FOXK2 FOXO1 FPR1 FPR2 FRG1 FRMD4A FRMD4B FRY FTH1 FUCA1 FUCA2 FUS FXYD5 FYB1 FYN GAB2 GABARAP GABARAPL2 GABPB1 GADD45GIP1 GAL3ST4 GALNT12 GAPDH GATAD2A GBE1 GBF1 GBP1 GCC2 GCH1 GCHFR GCN1 GGA2 GHITM GK GLDN GLIPR1 GLIPR2 GLIS3 GLMP GLO1 GLRX GLUD1 GLUL GMFG GNAI2 GNAI3 GNAS GNB1 GNG5 GNPDA1 GNS GOLGA4 GOLGB1 GPATCH2 GPBP1L1 GPCPD1 GPI GPNMB GPR107 GPR137B GPR183 GPR34 GPRIN3 GPSM3 GPX4 GRHPR GRK3 GRN GSAP GSK3B GSPT1 GSTK1 GSTM3 GSTO1 GSTP1 GTF2B GTF3A GTPBP2 GUK1 H1-0 H1-10 H1-2 H1-3 H1-4 H2AC20 H2AJ H2AZ1 H2AZ2 H3-3A H3-3B HAPSTR1 HAUS2 HAVCR2 HBEGF HCFC1R1 HCK HDAC2 HDAC9 HEATR5B HEBP1 HEBP2 HECTD1 HES1 HEXA HEXB HGSNAT HHEX HIF1A HIGD2A HINT1 HIPK1 HIPK2 HIPK3 HIVEP1 HIVEP2 HK2 HLA-A HLA-B HLA-DOA HLA-DPA1 HLA-DPB1 HLA-DQA1 HLA-DQA2 HLA-DQB1 HLA-DQB2 HLA-DRA HLA-DRB1 HM13 HMGA1 HMGB1 HMGB2 HMGN1 HMGN3 HMOX2 HNRNPA1 HNRNPA2B1 HNRNPA3 HNRNPC HNRNPDL HNRNPH1 HNRNPK HNRNPM HNRNPU HOMER1 HPCAL1 HPGD HPS1 HPS3 HPS5 HRH1 HS3ST3B1 HSD17B11 HSDL2 HSP90AA1 HSP90AB1 HSP90B1 HSPA1A HSPA1B HSPA5 HSPA6 HSPD1 HSPH1 HTATIP2 HTRA1 ICAM1 ID2 IDH1 IER2 IER5L IFI16 IFI27L2 IFI30 IFI44 IFI6 IFIT3 IFITM2 IFITM3 IFNAR2 IFNGR1 IGBP1 IGF2BP2 IGF2R IGSF6 IKZF2 IL10 IL10RA IL13RA1 IL17RA IL18R1 IL1A IL1B IL1R2 IL1RAP IL2RA IL4R IL6ST IL7R IMMP2L IMPDH2 INHBA INPP5A INPP5D INSIG1 INTS6 IQSEC1 IQSEC3 IRAG2 IRAK2 IRAK3 IRF1 IRF2BP2 IRF8 ISCU ISG15 IST1 ITGA4 ITGA5 ITGB1 ITGB2 ITGB8 ITPKC ITPRIPL2 ITSN1 IVNS1ABP JAG1 JARID2 JAZF1 JDP2 JMJD1C JMY JPT1 JTB JUNB JUP KAZN KCMF1 KCNE1 KCNMA1 KCNQ3 KCTD12 KDELR1 KDELR2 KDM2A KDM4C KDM6B KDM7A KGD4 KHDRBS2 KIF16B KIF1B KIF20B KIFC3 KLF2 KLF4 KLF6 KLF9 KLHL18 KLHL2 KLHL24 KLHL29 KLHL6 KMO KMT2E KPNA4 KRTCAP2 KSR1 KTN1 KYNU LACC1 LAMB1 LAMP1 LAMP2 LAMTOR1 LAMTOR2 LAMTOR4 LAP3 LAPTM5 LARP4 LARP4B LASP1 LAT2 LCOR LCP1 LCP2 LDHA LDHB LDLR LEPROT LGALS1 LGALS3 LGALS3BP LGMN LILRA2 LILRB5 LIMK2 LITAF LMBR1 LMNA LMO2 LONRF1 LONRF3 LPAR6 LPCAT3 LPIN2 LPP LRCH1 LRMDA LRRC23 LRRC25 LRRC8B LRRC8C LRRFIP1 LRRFIP2 LRRK2 LSAMP LSP1 LST1 LTA4H LTAP1 LUC7L3 LY6E LY86 LY96 LYL1 LYN LYPLA1 LYPLAL1 LYVE1 LYZ M6PR MACC1 MACF1 MACROH2A1 MAGOH MAMDC2 MAML2 MAML3 MANF MAP1LC3B MAP2K2 MAP2K3 MAP3K2 MAP3K20 MAP3K5 MAP3K8 MAP4 MAP4K5 MAP7D1 MAPK14 MAPKAPK2 MAPKAPK3 MARCKS MARCO MAST2 MAT2B MAX MB21D2 MBD4 MBD5 MBNL1 MBNL2 MCEMP1 MCF2L2 MCFD2 MCL1 MCTP1 MDH2 MDM2 ME1 MED13 MEF2A MEF2C MEGF9 MERTK MESD METTL26 MFHAS1 MFSD1 MGAT3 MGAT4A MGAT5 MGST3 MICOS10 MICOS13 MIF MIS18BP1 MITF MKLN1 MKNK1 MLKL MLPH MME MMP19 MNDA MOB3B MOGAT1 MPC2 MPHOSPH6 MRPL33 MRPL34 MRPL41 MRPL51 MRPL52 MRPL57 MRPS15 MRPS18C MRPS21 MRPS24 MRPS33 MRPS34 MRTFA MRTFB MS4A4A MS4A4E MS4A6A MSN MSR1 MSRA MT-ATP6 MT-ATP8 MT-CO1 MT-CO2 MT-CO3 MT-CYB MT-ND4L MT-ND5 MT-ND6 MTCH1 MTCH2 MTF2 MTHFD1L MTLN MTMR12 MTMR14 MTMR3 MTSS1 MTUS1 MX1 MX2 MXI1 MYADM MYDGF MYL12A MYL12B MYL6 MYLIP MYO1D MYO1E MYO5A MYO6 MYOF MZT2A MZT2B N4BP1 N4BP2 N4BP2L1 NAA38 NAA50 NAALADL2 NABP1 NACA NAF1 NAGK NAMPT NAP1L1 NARS1 NARS2 NASP NAV1 NBN NBPF12 NCEH1 NCF2 NCKAP5 NCOA1 NDFIP1 NDUFA1 NDUFA10 NDUFA11 NDUFA12 NDUFA13 NDUFA2 NDUFA3 NDUFA5 NDUFA6 NDUFB1 NDUFB10 NDUFB11 NDUFB2 NDUFB3 NDUFB4 NDUFB5 NDUFB7 NDUFB8 NDUFB9 NDUFC2 NDUFS5 NDUFS6 NDUFS7 NDUFS8 NDUFV3 NEDD8 NEK1 NEK7 NENF NF1 NFAT5 NFATC1 NFE2L2 NFIL3 NFKB1 NFKBIA NFKBID NFKBIZ NFYA NICOL1 NIPSNAP2 NKG7 NLK NLRP1 NLRP3 NME2 NME3 NOCT NOL7 NOP10 NOP2 NOP53 NPC2 NPHS1 NPL NPLOC4 NPM1 NPTN NR3C1 NR4A2 NR4A3 NRIP1 NRP1 NRP2 NSA2 NSL1 NT5C2 NTAN1 NUDT16 NUDT4 NUFIP2 NUMB NUP153 NUP214 NUP98 NUPR1 NUS1 OASL OAZ1 OCIAD1 OGT OLR1 OOEP OPN3 ORMDL1 OSBPL10 OSBPL11 OSBPL3 OSBPL8 OSM OST4 OSTC OTUD4 OVCH1 OXA1L P2RY8 P3H2 P4HA1 PA2G4 PABPC4 PACSIN2 PADI2 PAG1 PAIP2 PAK1 PALD1 PAPOLG PAPSS2 PAQR5 PARK7 PARP10 PARP14 PARP8 PCBP1 PCCA PCED1B PCMT1 PCNP PCNX1 PCNX2 PCOLCE2 PCYT1A PDCD5 PDCL3 PDE3B PDE4D PDE4DIP PDE7A PDE8A PDGFC PDIA6 PDK4 PDLIM1 PDLIM5 PDLIM7 PDXK PEBP1 PELI1 PER2 PET100 PEX14 PFDN5 PFKFB3 PFN1 PGD PGLS PGP PHACTR1 PHB2 PHF20 PHF3 PHLPP1 PHTF2 PI4K2A PI4KB PIAS1 PICALM PID1 PIK3CG PIK3IP1 PIP4K2A PITPNB PKM PKP2 PLA2G4C PLAAT3 PLCB1 PLCL1 PLEC PLEKHA2 PLEKHG2 PLK3 PLP2 PLPP3 PLTP PLXNC1 PLXND1 PMP22 PNISR PNP PNPLA6 POLR1D POLR2E POLR2J POLR2L POM121 POMP PON2 POR PPA1 PPARD PPARG PPDPF PPFIBP2 PPIA PPIB PPM1B PPME1 PPP1CA PPP1R10 PPP1R14B PPP1R15A PPP2R2A PPP2R3A PPP2R5C PPP3CA PPP3CC PPP3R1 PPP4R3A PPP6R3 PPT1 PRAG1 PRCP PRDM1 PRDX5 PREX1 PRKAG2 PRKAR2B PRKCB PRKCD PRKCE PRKCH PRKD3 PRKN PRKX PRMT9 PROS1 PRR13 PSMA2 PSMA4 PSMA7 PSMB1 PSMB3 PSMD13 PSMD4 PSMD7 PSMD8 PSMD9 PSME1 PSME4 PSPC1 PTMA PTPN1 PTPN12 PTPN18 PTPN2 PTPN22 PTPRC PTPRE PTPRM PVR PYCARD PYURF QRICH1 QSOX1 QTMAN RAB10 RAB11A RAB11FIP1 RAB13 RAB1A RAB20 RAB32 RAB5A RAB5IF RAB7A RAB8A RAB8B RAB9A RABAC1 RABGAP1L RABGEF1 RAC1 RACK1 RAD23B RAD51B RALA RALY RAN RANBP2 RAP1B RAP2B RAPGEF2 RARA RARS2 RASA1 RASA2 RASAL2 RASGEF1B RASGRP3 RASSF1 RASSF2 RASSF3 RASSF5 RASSF8 RB1CC1 RBCK1 RBFOX2 RBIS RBM25 RBM3 RBM47 RBMS1 RBMS3 RBP7 RBX1 RCBTB2 RCOR1 RCSD1 RDH10 REEP5 REL RELB RELT REPS1 REPS2 RERE RETN RETREG1 REX1BD RFX2 RFX3 RGCC RGL1 RGPD2 RGS1 RGS10 RGS2 RHOB RHOG RHOQ RIGI RIN2 RIPK1 RNASE1 RNASE2 RNASE6 RNASEH2C RNASEK RNASET2 RND3 RNF10 RNF130 RNF135 RNF144B RNF149 RNF150 RNF19A RNF217 RNF24 RNF38 RNF7 RNGTT RNH1 RNPEP RNPEPL1 ROCK1 ROCK2 ROMO1 RP2 RPL10 RPL10A RPL11 RPL12 RPL13 RPL13A RPL14 RPL15 RPL17 RPL18 RPL18A RPL19 RPL21 RPL22 RPL22L1 RPL23 RPL23A RPL24 RPL26 RPL27 RPL27A RPL28 RPL29 RPL3 RPL30 RPL31 RPL32 RPL34 RPL35 RPL35A RPL36 RPL36A RPL36AL RPL37 RPL37A RPL38 RPL39 RPL4 RPL41 RPL5 RPL6 RPL7 RPL7A RPL8 RPL9 RPLP0 RPLP1 RPLP2 RPS10 RPS11 RPS12 RPS13 RPS14 RPS15 RPS15A RPS16 RPS17 RPS18 RPS19 RPS2 RPS20 RPS21 RPS23 RPS24 RPS25 RPS26 RPS27 RPS27A RPS27L RPS28 RPS29 RPS3 RPS3A RPS4X RPS5 RPS6 RPS6KA3 RPS7 RPS8 RPS9 RPSA RRBP1 RSL1D1 RSL24D1 RTN1 RTN3 RTN4 RTRAF RUBCNL RUFY3 RUNX1 RUNX2 RWDD1 S100A10 S100A11 S100A4 S100A6 SAMD4A SAMD8 SAMHD1 SAMSN1 SAP18 SAP30 SARAF SARNP SBF2 SBNO2 SCAMP2 SCAND1 SCD SCFD2 SCML1 SCNM1 SCPEP1 SDC2 SDC3 SDC4 SDF2L1 SDHB SDHD SEC11A SEC23A SEC24B SEC24D SEC61B SEC61G SEC62 SEL1L3 SELENOF SELENOH SELENOK SELENOP SELENOW SEM1 SEMA3C SEMA4A SEMA4D SEPTIN11 SEPTIN9 SERBP1 SERF2 SERINC1 SERINC5 SERP1 SERPINF1 SERPING1 SESN2 SET SETDB2 SETX SF3B5 SF3B6 SFMBT2 SFPQ SGK1 SGK3 SGMS1 SGMS2 SGPP1 SH3BGRL SH3BGRL3 SH3BP5 SH3KBP1 SHOC2 SHROOM3 SIAH2 SIDT2 SIGLEC10 SIK2 SIK3 SIPA1L1 SIPA1L2 SIPA1L3 SIRAL2 SIRPA SKIL SLA SLC11A1 SLC12A6 SLC16A10 SLC16A6 SLC17A5 SLC19A2 SLC19A3 SLC1A3 SLC23A2 SLC25A13 SLC25A3 SLC25A33 SLC25A36 SLC25A37 SLC25A44 SLC25A5 SLC25A6 SLC2A13 SLC2A3 SLC31A1 SLC31A2 SLC35F1 SLC35F6 SLC36A1 SLC38A9 SLC39A11 SLC39A12 SLC3A2 SLC41A2 SLC44A1 SLC44A2 SLC47A1 SLC49A4 SLC5A3 SLC71A2 SLC7A11 SLC7A7 SLC7A8 SLC8A1 SLC9A1 SLCO2B1 SLCO3A1 SLIRP SMAD3 SMC3 SMC4 SMCO4 SMDT1 SMG1 SMIM26 SMIM3 SMIM30 SMURF2 SMYD3 SNCA SNRPB2 SNRPC SNRPD2 SNRPE SNRPF SNRPG SNTB1 SNU13 SNX10 SNX18 SNX3 SNX8 SOCS3 SOD1 SOD2 SORL1 SOX4 SP100 SP140 SPAG7 SPAG9 SPATS2L SPCS1 SPCS2 SPCS3 SPECC1 SPEN SPG11 SPIDR SPIRE1 SPOCD1 SPOP SPRED1 SPRED2 SPRY2 SQSTM1 SRA1 SRGAP2 SRGAP2B SRP14 SRP72 SSB SSBP1 SSBP2 SSH1 SSH2 SSNA1 SSPN SSR1 SSR2 SSR3 SSR4 ST13 ST14 ST18 ST3GAL1 ST3GAL2 ST3GAL6 ST6GAL1 ST6GALNAC3 ST7 ST8SIA4 STAB1 STAC STAT1 STAT3 STAT4 STIM1 STIM2 STIP1 STK10 STK24 STK3 STK32B STK35 STK38L STMP1 STOM STON1 STON1-GTF2A1L STRN3 STX11 STX12 SUB1 SUMF1 SUMO2 SUMO3 SUPT3H SUPT4H1 SUSD6 SVBP SVIL SYAP1 SYF2 SYPL1 SYTL3 TAGAP TAGLN TALDO1 TANC2 TANK TAOK1 TAPBP TBC1D9 TBCA TBL1XR1 TBXAS1 TCEA1 TCEAL4 TCEAL8 TCF4 TCF7L2 TCN2 TCOF1 TDP2 TDRD3 TEC TENT4A TEX14 TEX2 TEX264 TFCP2L1 TFDP2 TFEC TFPI TFRC TG TGFB1 TGFB2 TGFBI TGFBR2 TGM2 TGOLN2 THBS1 THRB TIAM1 TIMM13 TIMM8B TIMP2 TJP2 TKT TLE3 TLE4 TLK2 TLR1 TLR2 TLR5 TMA7 TMBIM4 TMBIM6 TMED10 TMED2 TMED5 TMED9 TMEM123 TMEM131L TMEM147 TMEM14B TMEM14C TMEM160 TMEM164 TMEM165 TMEM219 TMEM230 TMEM248 TMEM255B TMEM256 TMEM258 TMEM50A TMEM59 TMEM62 TMIGD3 TMPO TMSB10 TMSB4X TMT1A TNF TNFAIP2 TNFAIP3 TNFAIP8 TNFRSF10D TNFRSF21 TNFSF12 TNFSF13 TNFSF8 TNIK TNPO3 TNS1 TNS3 TOB1 TOB2 TOMM20 TOMM6 TOMM7 TPGS1 TPI1 TPK1 TPM1 TPP1 TPRG1 TPST1 TPT1 TRA2A TRA2B TRAF3 TRAK1 TRAPPC2L TRAPPC5 TRAPPC6A TREM2 TRERF1 TRHDE TRIM25 TRIM38 TRIO TRIP12 TRIR TRMT112 TRPC4AP TRPM2 TRPV2 TSC22D1 TSC22D2 TSEN2 TSNAX TSPAN14 TSPO TTC19 TTC28 TTC39B TTC7B TUBA1A TUBA1B TUBB TUBB6 TUFM TULP2 TWSG1 TXLNG TXN TXNDC11 TXNIP TXNL4A TYROBP UAP1 UBA52 UBAC2 UBALD2 UBAP1 UBASH3B UBB UBC UBE2D3 UBE2E2 UBE2Q2 UBE2R2 UBL3 UBL5 UBP1 UBR1 UBR3 UBR5 UBTD2 UBXN1 UFC1 UGP2 ULK4 UNC93B1 UQCC2 UQCC5 UQCR10 UQCR11 UQCRB UQCRC2 UQCRFS1 UQCRH UQCRQ USF2 USP15 USP25 USP3 USP32 USP33 USP37 USP53 USP6NL USP9X USP9Y USPL1 UST UTY UXT VAMP8 VAPA VASP VAT1 VCAN VDAC1 VDAC2 VIM VKORC1 VMA21 VMP1 VPS13B VPS28 VPS29 VPS36 VPS37B VPS53 VPS9D1 VRK2 VSIG4 VSIR VTI1A VWA8 WAC WARS1 WASHC2A WASHC4 WDR26 WDR45B WDR47 WDR49 WDR83OS WIPF1 WIPI1 WNK1 WNT2B WSB1 WTAP WWOX XPR1 XRCC6 XYLT1 YBX1 YES1 YME1L1 YPEL3 YWHAG YWHAH YWHAQ ZBED11 ZBTB16 ZBTB2 ZBTB7C ZC3H12C ZC3HAV1 ZDHHC2 ZFAND2A ZFAND3 ZFHX3 ZFP36L1 ZFP36L2 ZFY ZHX2 ZMYM2 ZNF124 ZNF141 ZNF207 ZNF217 ZNF267 ZNF277 ZNF331 ZNF407 ZNF410 ZNF438 ZNF44 ZNF609 ZNF654 ZNF706 ZNF800 ZNF804A ZNFX1 ZNHIT1 ZRANB1 ZSWIM6 ZYX
Column: jciinsight-10-176596-s246.xlsx-S7A-geneID

Genes (1034): AAK1 ABCA1 ABCG1 ABHD12 ABHD2 ABHD5 ABR ACER3 ACKR3 ACO1 ACOT7 ACOX1 ACP5 ACSL1 ACSM3 ACTR3 ACYP2 ADAM17 ADAM9 ADAMTS2 ADD3 ADGRE2 ADGRE3 ADGRE5 ADTRP AFDN AGAP3 AGFG1 AGPAT4 AGRP AGTPBP1 AHNAK AIF1 AKIRIN2 AKR1C3 AKT3 ALAS1 ALDH1A2 ALDH2 ALPK1 ALPK3 ANG ANKRD28 ANKRD44 ANKS1A ANKUB1 ANO5 ANOS1 ANP32B ANPEP ANTXR2 ANXA1 AOAH AP2M1 AP2S1 APBB1IP APBB2 APOC2 APOE APP APRT AQP3 AREG ARF1 ARF6 ARHGAP10 ARHGAP15 ARHGAP18 ARHGAP24 ARHGAP26 ARHGAP6 ARHGEF28 ARHGEF7 ARID4B ARID5B ARIH1 ARL8A ARMC8 ARPC2 ARRDC3 ARRDC4 ASAH1 ASAP1 ASH1L ASPH ASXL2 ATF6 ATF7IP2 ATG7 ATP10A ATP11B ATP1A1 ATP1B1 ATP1B3 ATP2A2 ATP2B1 ATP2C1 ATP5MC3 ATP5ME ATP5MK ATP5PD ATP6AP1 ATP6V0C ATP6V1F ATP9B ATXN1 AXL B3GNT5 B4GALT1 B4GALT5 BACH1 BAG3 BASP1 BAZ1A BCL2 BHLHE41 BID BLOC1S1 BLVRB BNIP3L BRD2 BRI3 BST2 BTD BTG2 C1QA C1QB C2 C3AR1 CACUL1 CALHM6 CALM2 CALR CALU CAPN2 CARD16 CARD19 CARMIL1 CBLB CCDC138 CCDC88A CCL2 CCL20 CCL23 CCL3 CCL3L1 CCL4 CCL4L2 CCNL1 CD109 CD14 CD163 CD164 CD276 CD302 CD37 CD4 CD40 CD48 CD52 CD58 CD68 CD69 CD74 CD80 CD81 CD82 CD83 CD9 CD99 CDC42BPB CDCP1 CDK14 CDKN1A CEBPB CEMIP2 CENPP CERS6 CES1 CH25H CHMP1B CHORDC1 CHRM3 CHST11 CIAO2A CKAP4 CLIC4 CLN3 CLN8 CMSS1 CMTM6 COG5 COLEC12 COPS9 COTL1 COX7C CPE CPED1 CPM CPT1A CRADD CREG1 CRIM1 CRTAP CSF2RA CSNK1A1 CST3 CSTA CSTB CTDNEP1 CTSA CTSB CTSD CTSL CTSS CTSZ CUTA CXCL2 CXCL5 CXCR4 CYBA CYBB CYBRD1 CYP1B1 CYP27A1 CYTIP DAZAP2 DBI DDIT4 DDX3Y DDX60L DECR1 DEFB1 DENND4A DHRS7 DLC1 DMXL2 DNAJA1 DNAJA4 DNAJB1 DNAJB6 DNAJC5B DNASE2 DOCK1 DOCK10 DOCK11 DOCK8 DPP7 DST DYNLRB1 EEF1D EEF2 EEIG2 EEPD1 EFHD2 EGR1 EIF1AY EIF2AK2 EIF2AK3 EIF2S3 EIF3E EIF3G EIF4B EIF4E EIF4EBP1 ELF1 ELMO1 ELOB ELOVL5 EML4 EMP1 EMP3 ENPP4 EPAS1 EPB41L1 EPB41L4A EPSTI1 EREG ERRFI1 ESYT2 EVA1B EVI2A EVI2B EVL FABP4 FABP5 FAH FAR2 FARP1 FARS2 FBP1 FBXL17 FCGR1A FCGR3A FCGRT FCHSD2 FCN1 FDX1 FERMT3 FGD4 FGD5 FGR FHL1 FILIP1L FLT1 FLVCR2 FMNL2 FN1 FNDC3B FOSL2 FOXK2 FOXO1 FPR2 FPR3 FRMD4A FTH1 FTL FURIN FXYD5 GABARAP GABPB1 GALNT12 GAPDH GASK1B GBP1 GBP2 GBP3 GBP5 GCA GCHFR GGA2 GK GLDN GLMP GLRX GLS GPCPD1 GPD1 GPNMB GPR132 GPR183 GPRIN3 GPX4 GRINA GRN GSAP GSN GTF2B GYPC H1-0 H1-10 H1-2 H1-3 H1-4 H2AC20 H2AJ HAUS2 HCAR2 HCFC1R1 HCK HCST HEATR5B HEBP2 HERC5 HEXA HEXB HIF1A HILPDA HIPK1 HIPK2 HIPK3 HIVEP2 HK3 HLA-A HLA-DMA HLA-DPA1 HLA-DPB1 HLA-DQA1 HLA-DQA2 HLA-DQB1 HLA-DQB2 HLA-DRA HLA-DRB1 HLA-DRB5 HM13 HMGA1 HMGB2 HMOX2 HNRNPA2B1 HNRNPC HNRNPM HP HPCAL1 HPS1 HSD17B4 HSDL2 HSP90AA1 HSP90AB1 HSPA1A HSPA1B HSPA5 HSPD1 HSPH1 HTRA1 ICAM1 ID2 ID3 IDH1 IER2 IER3 IER5L IFI27 IFI44L IFI6 IFIT1 IFIT3 IFITM2 IFITM3 IGBP1 IGF2BP2 IGFBP7 IGSF6 IKZF2 IL10 IL18R1 IL1A IL1B IL1R2 IL1RAP IL1RN IL2RG IL3RA IL6ST IL7R IMMP2L INHBA INPP5A INSIG1 INSR INTS6 IPCEF1 IQGAP2 IQSEC1 IRAK1 IRF1 IRF2BP2 ISG15 IST1 ITGAX ITGB8 ITM2B ITPR2 ITPRIP ITSN1 IVNS1ABP JAML JARID2 JDP2 JMY JOSD1 JPT1 JUN JUNB JUP KAZN KCNAB2 KCNE1 KCNMA1 KCTD12 KDM4C KDSR KIF16B KLF10 KLF2 KLF6 KLF9 KLHL2 KLHL29 KLHL6 KMO KPNA4 KRTCAP2 KSR1 KYNU LACC1 LAMP1 LAMP2 LAP3 LAPTM5 LARP4 LDHB LDLRAD3 LFNG LGALS1 LGALS3BP LILRA2 LIMK2 LIPA LITAF LMBR1 LPAR6 LPCAT2 LPIN2 LPP LRMDA LRPAP1 LRRC75A LRRC8C LRRFIP1 LRRFIP2 LSAMP LST1 LY6E LY86 LYST LYZ MACC1 MACROH2A1 MALT1 MAML2 MANBA MAP3K20 MAP3K5 MAP3K7CL MAP3K8 MAP4K4 MAST2 MB21D2 MBNL1 MCF2L2 MCTP1 MCUB MDM2 MEF2C MERTK MFHAS1 MGAT1 MGAT5 MGST1 MIDEAS MIDN MIF MIS18BP1 MITF MKLN1 MLPH MME MMP19 MMP2 MNDA MOB3B MOGAT1 MPHOSPH6 MPP1 MRC1 MRPL34 MRPS21 MRTFA MSN MSRA MT-ATP6 MT-CO1 MT-CO3 MT-CYB MT-ND1 MT-ND2 MT-ND3 MT-ND4 MT2A MTPN MTSS1 MX1 MXI1 MYO6 MZT2B N4BP2L1 NABP1 NAMPT NBN NCOA1 NCOR2 NDUFA3 NDUFB4 NEK1 NEK7 NFIL3 NFKB1 NFKBIZ NIBAN1 NICOL1 NKG7 NLK NOP10 NOP53 NPC2 NPL NPM1 NR4A1 NR4A2 NRP1 NSA2 NT5C2 NTAN1 NUFIP2 NUMB NUPR1 OAS1 OAS2 OASL OGDH ORAI3 OSBPL11 OSBPL3 OSM OST4 OTUD1 OVCH1 OXSR1 P2RY13 P4HA1 PABPC4 PAG1 PALM2AKAP2 PAPSS2 PARP14 PCBP1 PCED1B PCNX1 PCNX2 PCOLCE2 PCSK5 PDE8A PDGFC PDK4 PDLIM1 PDLIM5 PDXK PELI1 PEPD PET100 PFKFB3 PGD PHACTR1 PHACTR2 PHLDA1 PHTF2 PIAS1 PICALM PID1 PILRA PIP4K2A PKP2 PLAAT4 PLAC8 PLAGL1 PLAUR PLBD1 PLEC PLEK PLK3 PLP2 PLXDC2 PMP22 PNPLA6 PNRC1 POLR1D POMP PPARD PPARG PPM1B PPP1R15A PPP2R3A PPP4R3A PRAG1 PRCP PRDX1 PRELID1 PRKAG2 PRKAR2B PRKCH PRKN PRMT9 PRNP PROS1 PRPF38B PSD3 PSMA4 PSME2 PSME4 PTEN PTMA PTMS PTPN1 PTPN12 PTPN2 PTPN22 PTPN9 PTPRC PTPRM PXK QKI QPCT QSOX1 RAB10 RAB11A RAB13 RAB31 RAB7A RAB8A RAB8B RABAC1 RABGAP1L RAC2 RACK1 RAD51B RANBP2 RAP1B RAP2B RASA1 RASA2 RASAL2 RASGEF1B RASGRP3 RASSF2 RASSF4 RBFOX2 RBIS RBKS RBM25 RBM3 RBM47 RBP4 REL RFX2 RGCC RGL1 RGS10 RGS2 RHBDF2 RHOG RIN2 RIPK2 RMDN3 RNASE1 RNASE4 RNASE6 RNASEH2C RND3 RNF111 RNF130 RNF144B RNF149 RNF168 RNF19A RNF24 ROCK1 ROCK2 RORA RPL14 RPL18 RPL18A RPL19 RPL22 RPL23A RPL26 RPL27 RPL28 RPL29 RPL31 RPL32 RPL34 RPL35 RPL35A RPL36 RPL36A RPL36AL RPL37 RPL37A RPL38 RPL39 RPL41 RPL6 RPL7A RPL8 RPLP0 RPLP1 RPLP2 RPS12 RPS13 RPS15A RPS16 RPS18 RPS21 RPS24 RPS25 RPS26 RPS27 RPS27L RPS28 RPS29 RPS4X RPS4Y1 RPS5 RPS7 RPSA RRAGD RRAS RRBP1 RSPO3 RTN1 RTN3 RTN4 RUFY3 RUNX1 RWDD1 S100A10 S100A13 S100A6 S100A9 S100P SAMD4A SAMHD1 SAMSN1 SAP30 SBF2 SCAND1 SCD SCFD2 SDC2 SDS SEL1L3 SEMA4D SEPTIN11 SEPTIN9 SERINC2 SERINC5 SERPINE1 SERPING1 SETX SFPQ SGK1 SGMS1 SGMS2 SGPP1 SH3BGRL3 SH3BP5 SH3KBP1 SHISA5 SIGLEC1 SIGLEC10 SIK2 SIPA1L1 SIRPA SKI SLA SLC17A5 SLC19A3 SLC1A3 SLC25A37 SLC25A5 SLC25A6 SLC29A1 SLC2A3 SLC31A1 SLC35F6 SLC39A11 SLC43A2 SLC44A1 SLC47A1 SLC71A2 SLC7A7 SLC7A8 SLC8A1 SLCO2B1 SLCO3A1 SLTM SMCO4 SMDT1 SMIM3 SMS SNRPD2 SNX2 SOCS1 SOD2 SOX4 SPATS2L SPIDR SPIRE1 SPOCD1 SPRED1 SQSTM1 SRA1 SRGAP2 SRGAP2B SRGN SRSF5 SRSF7 SSBP2 SSH2 SSR4 STAC STAT3 STAT4 STIM1 STING1 STIP1 STK3 STMP1 STOM STRN3 STX11 STX12 STXBP2 SUMF1 SUSD6 SVIL SYF2 TALDO1 TANC2 TANK TAOK3 TBC1D4 TBC1D9 TBCA TBXAS1 TCF7L2 TCN2 TDRD3 TEC TENT5A TEX14 TFCP2L1 TFPI TFRC TGFB1 TGIF1 TGM2 THBD THBS1 TIMP2 TIPARP TMCC1 TMEM123 TMEM131L TMEM147 TMEM163 TMEM165 TMEM176B TMEM258 TMSB4X TMT1A TNF TNFAIP6 TNFAIP8 TNFRSF10D TNIP3 TNS1 TPK1 TPM3 TPP1 TPRA1 TPRG1 TPST1 TRAF3 TRAK1 TRHDE TRPC4AP TRPS1 TRPV2 TSC22D1 TTC19 TTC39B TTC7B TTYH3 TUBB TYROBP UBAC2 UBALD2 UBASH3B UBB UBE2E2 UBP1 UBXN1 UGCG UGP2 UQCC5 UQCRB UQCRH UQCRQ USF2 USP15 USP37 USP6NL USP9Y UST UTY VAMP8 VAPA VAT1 VCAN VEGFA VIM VMA21 VMO1 VMP1 VPS13B VSIG4 VWA8 WAC WARS1 WASF2 WDR45B WDR49 WTAP XYLT1 YBX1 YPEL3 YWHAB ZBTB16 ZBTB20 ZBTB7C ZC3HAV1 ZFAND2A ZFAND3 ZFP36L1 ZFP36L2 ZMIZ1 ZNF141 ZNF331 ZNF407 ZNF438 ZNF503 ZNF609 ZNF804A
Column: jciinsight-10-176596-s246.xlsx-S7B-geneID

Paper: PMC12128974 (part 3 of 5)
